Gene lists read by software from the paper's tables and supplementary files (Rummagene). Names were converted to human gene symbols, whatever the organism studied; row order is not kept.

Genes (19): ACAN, AIP, CBS, CDKN1B, EIF2AK3, FBN1, GALNS, GPC3, GPR101, GRB10, KCNJ2, MED12, MEN1, NOG, NPR2, NSD1, OBSL1, PLAG1, PLOD1
Column: 12862_2019_1461_MOESM1_ESM.docx-0-Gene; 12862_2019_1461_MOESM3_ESM.xlsx-Sheet1-Table_S7_Primer_sets_used_to_amplify_the_coding_regions_of_body-size-related_genes_in_this_study
Caption: Body size is a typical quantitative or complex trait that shows continuous variation [**1**]  Table S1. Twenty body-size-related genes and their functions. Table S2. Sequence data used in this study, including taxonomy and accession numbers or Emsemble ID. Table S3. One-ratio model, Free-ratio model and Branch-site model analysis in 20 body-size-related genes. Table S4. Radical amino acid sites under positive selection detected by PAML, Datamonkey and TreeSAAP. Table S5. Log likelihood and omega values estimates under different branch models according contracting body length of cetaceans. Table S6. Association analysis between gene evolution and phenotypes. (DOCX 107 kb)

Genes (13): ACAN, AIP, CBS, EIF2AK3, FBN1, GALNS, GRB10, MED12, MEN1, NPR2, OBSL1, PLAG1, PLOD1
Column: 12862_2019_1461_MOESM1_ESM.docx-2-Genes

Genes (16): ACAN, AIP, CBS, EIF2AK3, FBN1, GALNS, GPC3, GPR101, GRB10, MED12, MEN1, NPR2, NSD1, OBSL1, PLAG1, PLOD1
Column: 12862_2019_1461_MOESM1_ESM.docx-5-PGLS

Paper: PMC6660953
